Paper: PMC4590660
Gene lists read by software from the paper's tables and supplementary files (Rummagene). Names were converted to human gene symbols, whatever the organism studied; row order is not kept.

Column: kaup-11-09-1067362.nxml--Gene
Caption: tumor transcript abundance for all 211 AA genes by the alteration status of patients (**Table 2**)  Summary of autophagy-associated genes found to have significantly increased or decreased mRNA in patients with disease-specific molecular alterations or clinical phenotypes (previously reported to be key in literature or identified in this study), compared to patients not harboring those alterations or phenotypes, in 7 cancer typesANKFY1ATG3BNIP3C12orf44CALCOCO2CDKN2ACEBPBCLN3COPZ1DNM1LGABARAPGABARAPL1GABARAPL2GBASHADHAHIF1AKEAP1LAMP1LAPTM4BNFE2L2PTPRSRAB5BRAB5CSQSTM1TAB2TNFSF10VCPWDR45LYKT6
Genes (29): ANKFY1 ATG101 ATG3 BNIP3 CALCOCO2 CDKN2A CEBPB CLN3 COPZ1 DNM1L GABARAP GABARAPL1 GABARAPL2 HADHA HIF1A KEAP1 LAMP1 LAPTM4B NFE2L2 NIPSNAP2 PTPRS RAB5B RAB5C SQSTM1 TAB2 TNFSF10 VCP WDR45B YKT6

Column: kaup-11-09-1067362.nxml--LUSC
Genes (5): AKT2 EGFR FGFR1 NFE2L2 RB1
